Paper: PMC13804882
Gene lists read by software from the paper's tables and supplementary files (Rummagene). Names were converted to human gene symbols, whatever the organism studied; row order is not kept.

Column: v1.xml-Table_1-Gene_Symbol
Genes (6): USP8, COL2A1, CDKN2A, CDKN1A, MMP13, IL6

Column: v1.xml-Table_2-Protein; v1.xml-Table_3-Gene_Symbol
Genes (7): COL2A1, CDKN1A, THY1, IL6, MMP13, USP8, CDKN2A
